Source: Rummagene, which extracts columns of genes from supplementary tables. Genes are given as human symbols even where the study used another organism, and not in the table's order.

Genes (219): IDUA, FGF5, PDGFRA, LVRN, SYPL2, KCNK9, RSPO3, PAX5, UNC5A, KL, EGFLAM, ELFN2, SLC4A11, KCNK10, HCN2, NTRK1, SCN5A, CD8A, CHRNA3, GRM8, EMILIN2, B3GAT2, COL25A1, DRD1, GPR4, DRD4, DKK2, BTNL9, SCN4B, MMP25, WNT9B, TMEM132B, UTS2R, WNT2B, DCHS2, PLPP2, NODAL, ADRB1, RGS20, COL15A1, CBLN1, HAPLN2, DUOXA1, GDF7, COL2A1, PROKR1, RELN, SLC9A3, LGI3, FNDC1, SLC10A4, AVPR1A, MUC12, GABRB1, B4GALNT1, ISM1, NOTUM, CNR1, ABCG4, ULBP2, TSPAN8, SLITRK5, INHBB, KCNA2, SHISA7, KCNK4, GPR12, KCNK12, FGF9, ISM2, BMP3, OXTR, KCNH2, LINGO1, KCNK13, ERBB4, GABRA4, SLC9A2, RET, SP9, CCKBR, WNT7B, HS3ST3B1, MAPT, SLC6A4, CHRND, FLT1, INA, GRIN2A, GRIN1, B3GNT4, GHSR, GABRB2, GABBR2, KISS1R, CHRD, HS3ST1, ESR1, GRM4, OCA2, WNT6, CDH22, THPO, BDNF, OSTM1, LGR5, CDH23, TACSTD2, RPRM, MEGF11, TMEFF2, NPR1, NGFR, EPHA6, ADRA1D, KCNA1, NRN1, PDGFA, CNTFR, LINGO3, GALR2, LRFN5, PRSS16, LTK, GRIN2C, MMP9, RTBDN, SSTR2, ESAM, HTR1B, ICAM4, FLT4, SPON1, FGF17, CACNA1E, KIRREL2, NRXN2, PLXNA4, COL27A1, GRID1, CA4, DLL4, KCNK3, NPHS1, GALR1, RCN1, GDF6, TRHDE, WNT10B, KREMEN2, CRHR2, LTBP4, KCNH3, SLC8A2, RAMP2, TMEM63C, S1PR5, ATP1B2, ROBO3, TNFRSF11A, ALK, WNT10A, SCNN1G, GDNF, BMP1, CHRNB1, RTN4RL2, SFRP1, ACHE, CD70, GRIK5, MLNR, GFRA2, PCDH17, BTN1A1, ADCY4, NXPH4, GRIN2D, ICAM1, ADRA2A, F12, GPR88, CDCP1, PTGDR, DUOX2, NEFL, ZACN, GDPD5, GREM1, ADGRB1, WIF1, SLC1A2, PCDH1, LRP1, CACNA1G, PTH1R, FSTL4, WNT4, RTN4RL1, CALY, WNT1, INSRR, DNER, DLL1, NTNG2, WNT11, KIT, CRHR1, PTGER3, POMC, DUOXA2, ECE2, PCDH8, FGFR3, NPBWR1, IGSF9B, BMP6, SLITRK3, TACR1
Column: srep37393-s5.xlsx-Glycoprotein-Unnamed_24
Caption: Supplementary Table 6

Genes (216): MAPT, SFRP1, TRHDE, DUOXA1, GABBR2, LRP1, FSTL4, GREM1, COL25A1, GDF7, PLPP2, ATP1B2, RTN4RL2, WNT9B, CDCP1, KREMEN2, COL27A1, GABRB1, PTGDR, GRIN1, DCHS2, HTR1B, CD70, FGFR3, CNR1, B3GNT4, RAMP2, TSPAN8, SLITRK3, CNTFR, CACNA1E, KCNK9, SLC8A2, PDGFRA, ELFN2, SLC9A3, PCDH1, SYPL2, CA4, NTRK1, KCNK12, KCNA1, TMEFF2, PCDH8, INHBB, SHISA7, CD8A, OCA2, SP9, CACNA1G, DRD4, SLITRK5, MMP9, DRD1, INA, GRIN2D, GALR2, LINGO3, WIF1, UTS2R, BDNF, GDNF, PTGER3, WNT4, GRM4, FGF5, ZACN, BMP6, KIRREL2, AVPR1A, LGR5, BTNL9, ERBB4, RCN1, HS3ST1, ICAM4, CHRNB1, TNFRSF11A, RTN4RL1, ADCY4, CRHR1, CDH23, KCNH2, RPRM, SLC4A11, UNC5A, KCNK4, DKK2, B4GALNT1, NRXN2, ESAM, KCNH3, SLC10A4, KISS1R, KCNK10, ESR1, HS3ST3B1, SCNN1G, OSTM1, GRID1, OXTR, TMEM132B, GDPD5, EGFLAM, ULBP2, DNER, SSTR2, TMEM63C, NGFR, SLC6A4, GALR1, CHRNA3, RELN, KCNK13, FLT1, ACHE, POMC, ADRA2A, BTN1A1, FLT4, CHRND, COL15A1, NODAL, CCKBR, ABCG4, MLNR, PLXNA4, LVRN, KL, LGI3, WNT10B, DLL1, CDH22, LTBP4, LINGO1, S1PR5, GRIN2C, WNT2B, DLL4, EMILIN2, ADRB1, FNDC1, HCN2, CBLN1, PDGFA, MEGF11, TACSTD2, RTBDN, THPO, GRIN2A, NPHS1, ALK, RET, RGS20, SCN5A, ISM2, SLC1A2, ADRA1D, NOTUM, CHRD, WNT11, FGF17, PTH1R, GFRA2, F12, ADGRB1, GDF6, SCN4B, ROBO3, BMP3, KCNA2, CRHR2, MUC12, FGF9, GPR12, LRFN5, NPR1, COL2A1, SLC9A2, DUOXA2, CALY, LTK, ICAM1, GRM8, IGSF9B, PCDH17, INSRR, WNT6, NTNG2, KCNK3, PAX5, KIT, DUOX2, BMP1, HAPLN2, GPR88, WNT1, NXPH4, WNT7B, PROKR1, ECE2, WNT10A, ISM1, MMP25, GPR4, PRSS16, TACR1, GABRB2, NRN1, EPHA6, IDUA, GRIK5, RSPO3, GABRA4, GHSR, B3GAT2
Column: srep37393-s5.xlsx-Glycoprotein-Unnamed_25
Caption: Supplementary Table 6

Genes (190): SP9, NTF3, NGFR, KIRREL2, CPXM1, CA4, SCN4B, KISS1R, BMP3, CDCP1, GRIN2D, LGI3, KREMEN2, GRIN2C, TSPAN8, NEFM, ERBB4, KIT, CDH23, FGF9, ESR1, MLNR, SPON1, NPHS1, GDNF, KCNH2, PTH1R, GNAS, GPR4, EPHA6, CNTFR, ISM2, LTBP4, KCNA1, GRIN2A, KCNK12, SCN5A, SLC9A2, ADCY5, LRFN5, FSTL4, GPR12, BTNL9, S1PR5, FGF5, F12, SLC26A5, GRID1, NPBWR1, KCNK4, GALR2, CHRNA3, DLL1, WNT10B, RPRM, BMP6, ECE2, SSTR2, SLC4A11, SHH, PLXNA4, CNR1, CD70, NEFL, ISLR2, SLC6A4, GABRB1, HTR1B, ULBP2, ICAM1, RET, KCNC3, RCN1, FGFR3, GABBR2, RSPO3, GRM8, WNT7B, PDGFRA, WNT6, CACNA1E, INA, IDUA, FLT1, INSRR, GREM1, KL, HS3ST1, GABRA4, DRD4, B3GAT2, NTN1, GDF6, CCKBR, BMP1, ZACN, MEGF11, NRXN2, RAMP2, SLITRK3, WNT10A, PAX5, WNT9B, COL27A1, SLC9A3, PDGFA, WNT2B, NXPH4, NODAL, KCNK9, EMILIN2, DLL4, CHRNB1, SYT2, DRD1, ADRA2A, ACHE, MUC12, B3GNT4, PLPP2, HS3ST3B1, EFNA2, SFRP1, CACNA1G, RELN, MMP25, CD8A, NOTUM, BDNF, MMP9, WNT1, DNER, ADRB1, INHBB, CACNG4, OXTR, TACR1, ALK, SLC6A20, GFRA2, HS6ST3, PTGER3, RGS20, HAPLN2, ESAM, GRM4, ATP1B2, CDH22, WNT11, AVPR1A, NTRK1, SLC8A2, GRIN3B, NTNG2, PCDH1, ADGRB1, PCDH17, FLT3, GDF7, B4GALNT1, GRIK5, POMC, EGFLAM, COL25A1, LINGO1, CBLN1, ELFN2, FGF8, CALY, SLITRK5, RGMA, LRP1, CHRM1, FLT4, SLC10A4, GABRB2, RTBDN, MAPT, NRN1, LINGO3, SV2B, UNC5A, FGF17, SLC1A2, KCNK13, WNT3A, KCNK10, SCNN1G, GRIN1, ADCY4
Column: srep37393-s5.xlsx-Glycoprotein-Unnamed_27
Caption: Supplementary Table 6

Genes (187): B3GNT4, GPR4, FLT3, PLXNA4, BMP1, WNT9B, GFRA2, FLT1, SLC1A2, B4GALNT1, NTF3, CPXM1, BMP6, SP9, GRIN2D, ADCY5, WNT7B, SCN4B, HS6ST3, GRIN3B, INA, SLC9A2, CA4, SCNN1G, CACNA1E, CNTFR, KCNK4, FSTL4, FLT4, ACHE, BTNL9, CHRNB1, RGS20, TSPAN8, GABRA4, CACNG4, TACR1, ISM2, DLL4, ESAM, F12, UNC5A, RPRM, ADRB1, IDUA, SYT2, NEFM, GDF7, NTN1, NOTUM, LRP1, GABBR2, CDH22, CD70, MAPT, SLC4A11, DRD4, OXTR, GDF6, EPHA6, FGF9, GDNF, COL27A1, SCN5A, GPR12, KCNK13, NODAL, KIRREL2, WNT6, MMP25, GABRB1, SSTR2, ICAM1, PTGER3, KCNK9, MLNR, NGFR, FGFR3, CDCP1, PCDH17, WNT2B, ADGRB1, B3GAT2, KL, CNR1, ELFN2, NPHS1, GRM4, WNT1, NTNG2, PDGFRA, MEGF11, S1PR5, KIT, ZACN, WNT11, KCNA1, SLITRK5, SLC6A4, GNAS, COL25A1, KCNC3, WNT3A, GRIN1, GABRB2, PCDH1, NRN1, ADCY4, GREM1, EGFLAM, SLC8A2, NRXN2, GRM8, SHH, SLC9A3, ECE2, PLPP2, LGI3, ULBP2, CALY, BMP3, ERBB4, SLC10A4, SV2B, RET, INSRR, RAMP2, POMC, CHRM1, GRIK5, LTBP4, KISS1R, KCNH2, DNER, CBLN1, ATP1B2, LINGO3, ISLR2, PAX5, RCN1, GRIN2A, RELN, HS3ST3B1, HS3ST1, KCNK10, FGF17, SLC26A5, GRIN2C, RGMA, PDGFA, WNT10A, CHRNA3, HAPLN2, NXPH4, AVPR1A, CDH23, KCNK12, ESR1, RTBDN, CCKBR, HTR1B, MMP9, FGF8, DLL1, CACNA1G, WNT10B, CD8A, EMILIN2, LRFN5, SFRP1, GRID1, EFNA2, RSPO3, FGF5, SLITRK3, GALR2, ADRA2A, INHBB, KREMEN2, MUC12, NTRK1, ALK, BDNF, LINGO1, PTH1R, DRD1, SLC6A20
Column: srep37393-s5.xlsx-Glycoprotein-Unnamed_28
Caption: Supplementary Table 6

Genes (85): PLPP2, GABRB2, GDF6, COL25A1, FLT3, DUOX2, UNC5A, FSTL4, RGMA, KISS1R, DUOXA2, CRHR1, CHRND, GALR2, INSRR, TMEM132B, LRP1, KCNH2, KREMEN2, KCNK4, OCA2, LRFN2, DNER, COMP, AVPR1A, NPTX1, PTH1R, WNT1, KCNK9, PCDH17, ESR1, LTK, HS3ST3B1, CRLF1, SYT2, RTBDN, MAPT, COL15A1, OXTR, GRM4, NTF3, CALY, ADRA1D, RET, B4GALNT1, RSPO3, NXPH4, LVRN, CPXM1, CNR1, SFRP1, GPR158, SLC4A11, PROKR1, HCN2, DLL4, IDUA, NGFR, EPHA6, GRM8, GRIN2D, TSPAN8, CDH22, COCH, PDGFA, LINGO1, NTNG2, GRIN2A, CACNG4, RGS20, MUC12, SLITRK3, WNT3A, CA4, COL2A1, ELFN2, GRIN3B, GABBR2, WNT7B, CHRNA3, WNT4, ACHE, TMEM132E, BMP4, LGI3
Column: srep37393-s5.xlsx-Glycoprotein-Unnamed_30; srep37393-s5.xlsx-Glycoprotein-Unnamed_31
Caption: Supplementary Table 6

Genes (198): TMEM132E, EPHA6, KIRREL2, TACSTD2, HRH3, CRHR1, ISM1, PTGDR, FGF17, GRM4, CACNA1E, CRLF1, DLL1, B3GNT4, CNTFR, TRHDE, WNT2B, LRFN2, CBLN1, ROR2, CHRNB1, OXTR, SLITRK5, KCNH3, SLC6A20, ATP1B2, GRIN2A, HAPLN2, GRIN1, ERBB4, KCNK9, HS3ST1, NPR1, WNT11, KISS1R, HTR1B, LTBP4, CCKBR, WNT7B, UNC5A, CRTAC1, KREMEN2, CHRD, ADRA2A, HS3ST3B1, GALR2, ACHE, TACR1, DUOX2, BTNL9, LGI3, KCNK3, NEFM, NXPH4, GPR158, DKK2, GFRA2, GDNF, ICAM4, KCNH2, FGF8, ICAM1, CNR1, ULBP2, ESAM, IHH, CD70, SLC6A4, SCN5A, COL25A1, RCN1, DUOXA1, INSRR, KCNK12, GNAS, GRIN2D, ECE2, FGF5, GABBR2, F12, OSTM1, COMP, SYPL2, EFNA2, NPBWR1, MINAR1, CHRND, SFRP1, COL2A1, GRID1, S1PR5, ADGRD2, PTH1R, KL, PCDH17, B4GALNT1, GABRA6, SLC9A2, CA4, TMEM63C, RTN4RL1, WNT16, CDH22, SLC9A3, GPR4, UTS2R, NODAL, LRP1, AMN, KCNK13, RTBDN, RELN, KCNK10, PTGER3, SSTR2, BTN1A1, MMP9, FNDC1, BDNF, NTRK1, THPO, ADRB1, LRP2, WNT3, IGSF9B, SCN4B, CHRM1, WNT3A, EMILIN2, SP9, GABRA4, GPR88, RGMA, NEFL, ADGRB1, INA, NRN1, ISM2, PAX5, RAMP2, CACNA1G, SLC4A11, NPTX1, HS6ST3, DNER, COCH, RET, SLC8A2, PCDH8, MUC12, GRIN2C, SLC1A2, GREM1, TSPAN8, INHBB, CDCP1, B3GAT2, FLT1, GHSR, EGFLAM, DLL4, PDGFA, ESR1, DRD4, COL15A1, SPON1, PLPP2, WNT6, FSTL4, HCN2, WNT10B, WIF1, SYT2, WNT10A, GRIK5, MLNR, ICAM5, TMEM59L, ZACN, TNFRSF11A, GRIN3B, PRSS16, ALK, DCHS2, ADRA1D, FLT4, KCNA2, LINGO1, ADCY4, RGS20, SCNN1G, RSPO3, CALY, RTN4RL2, WNT9B, CDH23, CPXM1, MMP25
Column: srep37393-s5.xlsx-Glycoprotein-Unnamed_33
Caption: Supplementary Table 6

Genes (195): OSTM1, OXTR, KCNK3, GRM4, SLITRK5, KL, WNT2B, FGF17, SCN4B, WNT16, LINGO1, MMP25, BTNL9, CDCP1, GRIN2D, EMILIN2, GRID1, ADGRB1, CD70, ESAM, KCNK12, FGF5, KREMEN2, CNR1, TRHDE, NODAL, CA4, ZACN, GRIN2C, CCKBR, SCN5A, LRP2, FLT1, ALK, THPO, PDGFA, TACSTD2, F12, FNDC1, MINAR1, SLC6A4, IGSF9B, GABBR2, HS6ST3, CHRND, ATP1B2, ULBP2, WNT3, RGMA, TSPAN8, GPR4, MUC12, SFRP1, RTN4RL1, ISM2, B4GALNT1, WNT6, GNAS, RGS20, CNTFR, ESR1, PRSS16, ICAM5, FSTL4, SLC9A2, HRH3, GHSR, RAMP2, CBLN1, WNT11, FLT4, TMEM132E, SLC1A2, SLC6A20, NXPH4, INA, GPR158, TMEM59L, SLC4A11, CACNA1G, DUOXA1, HS3ST3B1, ACHE, NEFM, GALR2, RCN1, DRD4, CACNA1E, CHRM1, TNFRSF11A, GREM1, KISS1R, ADRA2A, SYPL2, INSRR, CPXM1, GFRA2, PTGDR, S1PR5, DKK2, MMP9, WNT10A, SYT2, PTGER3, HAPLN2, CDH22, EFNA2, GRIK5, ICAM1, RET, GABRA6, RSPO3, INHBB, PTH1R, ICAM4, PAX5, DNER, HCN2, COL2A1, B3GAT2, WIF1, SCNN1G, HS3ST1, ERBB4, ECE2, KIRREL2, TACR1, NPR1, PCDH8, SSTR2, KCNH2, ROR2, DLL1, GRIN2A, UNC5A, SP9, KCNK13, LRFN2, ADGRD2, PCDH17, RTBDN, WNT3A, ADRB1, BTN1A1, MLNR, LGI3, EPHA6, ADCY4, ISM1, DUOX2, NPTX1, DLL4, ADRA1D, COCH, B3GNT4, COL15A1, LTBP4, HTR1B, AMN, TMEM63C, RELN, SLC9A3, CALY, COL25A1, SLC8A2, WNT10B, KCNH3, KCNA2, CDH23, WNT9B, GDNF, UTS2R, GRIN3B, CHRNB1, WNT7B, BDNF, GABRA4, RTN4RL2, KCNK10, GRIN1, NTRK1, DCHS2, GPR88, LRP1, CRTAC1, PLPP2, NRN1, IHH, EGFLAM, COMP, FGF8, CHRD, CRLF1, CRHR1, KCNK9
Column: srep37393-s5.xlsx-Glycoprotein-Unnamed_34
Caption: Supplementary Table 6

Genes (189): INA, RET, CDH23, FLT3, NEFL, CNR1, KISS1R, PCDH8, KIT, SLC9A2, THPO, GREM1, DUOX2, SLC9A3, ADRB1, TMEM59L, ESR1, DCHS2, OSTM1, RTBDN, CACNG4, DLL4, FNDC1, ULBP1, SLITRK5, LRFN2, SCN4B, LVRN, SP9, LGI3, FGFR3, KCNK9, NOTUM, GRIN2D, RAMP2, TMEM132B, IDUA, PTGER3, EGFLAM, EPHA6, DUOXA1, CNTFR, GRM4, PLPP2, KCNK3, FLT4, WNT16, LTK, CRHR1, GRIN1, SLC4A11, CDH22, ATP1B2, RTN4RL1, HS3ST3B1, TRHDE, FSTL4, KCNK12, B3GNT4, WNT3A, CRTAC1, WNT7B, HTR1B, GRID1, FLT1, WNT3, ULBP2, CDCP1, SSTR2, LRP1, ESAM, CCKBR, PCDH17, F12, OCA2, MMP25, CPXM1, GABRB2, NGFR, GPR4, KCNK10, SLC8A2, SCN5A, COL2A1, S1PR5, HS6ST3, BTN1A1, GNAS, DRD4, MMP9, SLC6A20, WNT6, RPRM, TMEM63C, PLXNA4, GDNF, BTNL9, NXPH4, HCN2, ADGRD2, KIRREL2, ICAM1, CHRND, GFRA2, RCN1, TACR1, COCH, WNT4, HS3ST1, DRD1, RGS20, SV2B, FGF9, ICAM5, BDNF, INSRR, LTBP4, LRP2, CHRM1, LINGO1, ROR2, GPR158, DLL1, WNT2B, NTF3, GPR88, ECE2, POMC, GPR101, IHH, EFNA2, ELFN2, SLC6A4, ICAM4, NPR1, MINAR1, GABRA6, GDPD5, EMILIN2, PROKR1, NPBWR1, CA4, ZACN, NTNG2, HRH3, CD70, NEFM, PTH1R, TACSTD2, ADGRB1, NPTX1, AMN, NTRK1, PCDH1, MLNR, RSPO3, FGF5, ADCY4, DKK2, GALR2, GHSR, FGF8, MEGF11, SHISA7, FGF17, B4GALNT1, CRHR2, WIF1, KL, SYT2, SYPL2, RGMA, WNT10B, ISM2, LGR5, COL27A1, SPON1, GRIN3B, SCNN1G, CRLF1, BMP6, GRIK5, WNT10A, PTGDR, ERBB4, KCNA1, KCNH2, CACNA1E, KREMEN2
Column: srep37393-s5.xlsx-Glycoprotein-Unnamed_36
Caption: Supplementary Table 6

Genes (186): GPR101, BTN1A1, LINGO1, TMEM132B, WNT10A, GDPD5, GHSR, CNR1, FGF17, SSTR2, CRLF1, GPR88, WNT6, WNT16, HS3ST1, LTK, MLNR, TACSTD2, FLT4, PROKR1, CACNG4, MMP25, BTNL9, WNT2B, PLXNA4, BDNF, KCNH2, ICAM4, ECE2, COCH, NOTUM, NXPH4, ISM2, FSTL4, COL27A1, SYT2, ELFN2, COL2A1, B4GALNT1, WIF1, GREM1, DLL4, SYPL2, SHISA7, POMC, DLL1, DRD4, PTGDR, KREMEN2, GFRA2, SV2B, IDUA, SLC9A2, ADGRB1, GRIN1, KCNK3, ERBB4, KIT, B3GNT4, ADGRD2, LRP2, CACNA1E, CHRM1, PTGER3, FLT1, NTNG2, HTR1B, NTF3, LRP1, SCN5A, DCHS2, CPXM1, GDNF, LVRN, SLC9A3, CRHR2, RGMA, CDCP1, GNAS, INSRR, INA, ATP1B2, OCA2, CRHR1, LGI3, PTH1R, DRD1, SP9, TMEM63C, IHH, AMN, DKK2, TACR1, SCNN1G, DUOXA1, FGF5, WNT4, CHRND, DUOX2, LTBP4, RET, BMP6, WNT3, EFNA2, LRFN2, RPRM, KIRREL2, RTN4RL1, RCN1, HS3ST3B1, RTBDN, GALR2, ADRB1, GRIN3B, KISS1R, GRID1, CA4, EMILIN2, ESR1, GRIK5, EPHA6, THPO, SCN4B, ULBP1, NEFM, WNT3A, SLC6A4, EGFLAM, FLT3, MEGF11, GABRB2, SLC6A20, NPR1, PCDH17, SLITRK5, CD70, KCNK10, KCNK12, WNT7B, RAMP2, ESAM, ADCY4, LGR5, KL, PLPP2, PCDH8, TRHDE, MINAR1, SLC4A11, CCKBR, HRH3, GRIN2D, GRM4, FNDC1, MMP9, F12, CRTAC1, TMEM59L, KCNA1, GPR158, RSPO3, GPR4, ICAM5, HCN2, NTRK1, ULBP2, CNTFR, NPTX1, WNT10B, SLC8A2, ICAM1, ZACN, RGS20, FGF9, PCDH1, NGFR, CDH22, OSTM1, HS6ST3, FGFR3, FGF8, S1PR5, KCNK9, CDH23, ROR2, GABRA6
Column: srep37393-s5.xlsx-Glycoprotein-Unnamed_37
Caption: Supplementary Table 6

Genes (14): GFRA2, GDPD5, CD8A, CDH23, S1PR5, GDF7, ADRA1D, CRTAC1, EMILIN2, PAX5, PTGDR, SCNN1G, BTNL9, MMP25
Column: srep37393-s5.xlsx-Glycoprotein-Unnamed_39; srep37393-s5.xlsx-Glycoprotein-Unnamed_40
Caption: Supplementary Table 6

Genes (191): EFNA2, LINGO1, GRID1, KCNK12, BMP1, OCA2, CHRNB1, ABCG4, KIT, PTGDR, RPRM, BMP4, COMP, WNT2B, UNC5A, SLC10A4, BTN1A1, WIF1, KCNH3, HRH3, ISM2, MAPT, B3GNT4, SCN5A, CRTAC1, FLT3, HTR1B, ICAM1, LRFN2, F12, GABRB1, GDPD5, LTBP4, EPHA6, RGMA, ICAM5, KISS1R, GALR2, PCDH17, CRHR1, GRIN3B, ATP1B2, LGR5, SCN4B, SCNN1G, SLC26A5, FGF9, POMC, CDCP1, FGF8, TRHDE, LINGO3, GABRB2, COL2A1, FLT4, RGS20, WNT10B, HS3ST1, DUOX2, NRN1, CNTFR, SLC8A2, GRIN1, HCN2, CPXM1, ADRB1, KCNK3, GRIN2A, ADRA2A, KCNA1, PDGFA, CRHR2, PTGER3, PTH1R, GRIK5, IDUA, GABRA4, NTRK1, ELFN2, DUOXA2, SSTR2, TMEM132E, TACSTD2, TMEM59L, RSPO3, NGFR, SP9, GALR1, NPTX1, WNT9B, S1PR5, FGF17, CHRD, CHRM1, TMEM132B, ADRA1D, THPO, LVRN, PRSS16, RET, HS6ST3, GRIN2C, WNT11, KCNA2, ADGRD2, CNR1, IGSF9B, RTN4RL2, PCDH1, DRD1, WNT3A, KCNK10, INSRR, OSTM1, NTNG2, MMP25, CDH23, GPR88, CA4, CCKBR, ULBP1, SYPL2, BMP6, NTN1, SLC9A3, B4GALNT1, SLC6A20, SV2B, ECE2, TMEFF2, HS3ST3B1, CALY, TACR1, ICAM4, NEFM, GDNF, NTF3, NPBWR1, AVPR1A, CACNG4, BDNF, WNT7B, MEGF11, MMP9, GFRA2, ADCY5, SLC4A11, RCN1, LRP2, COCH, DRD4, SPON1, GPR158, TNFRSF11A, SYT2, SV2C, KCNH2, HAPLN2, SLC9A2, CDH22, PLXNA4, WNT4, RELN, EMILIN2, WNT10A, ERBB4, BMP3, SLITRK3, INHBB, SFRP1, DCHS2, KCNC3, GDF7, PDGFRA, LRFN5, NOTUM, ROR2, WNT6, TMEM63C, EGFLAM, COL27A1, NEFL, ULBP2, LGI3, KCNK9, GDF6, GRM4, WNT16, NPR1, SHISA7, DUOXA1
Column: srep37393-s5.xlsx-Glycoprotein-Unnamed_42
Caption: Supplementary Table 6

Genes (188): SLC26A5, NPR1, NTN1, COL27A1, WNT4, DUOXA1, S1PR5, HS3ST1, SLC9A2, COMP, SLC4A11, KCNK9, SLC10A4, KCNK12, CRHR1, ECE2, ULBP2, INSRR, BMP3, BTN1A1, GFRA2, LGI3, HAPLN2, PTH1R, CNR1, GRM4, KCNK3, RTN4RL2, PRSS16, HCN2, CHRD, LRFN5, DUOXA2, SP9, TMEM63C, PCDH1, IDUA, WNT6, GPR88, KCNC3, PCDH17, HRH3, RGS20, KCNA2, SSTR2, FLT3, COCH, B3GNT4, CALY, ROR2, UNC5A, PDGFA, SV2C, SCNN1G, CDH22, ICAM5, EGFLAM, BMP1, GABRB2, MMP25, NRN1, ICAM1, MMP9, WNT11, CA4, NTNG2, CDCP1, SCN4B, CHRM1, SLITRK3, LRFN2, GRID1, OCA2, POMC, RSPO3, COL2A1, ADGRD2, LGR5, ADRA1D, SCN5A, FGF9, PTGDR, RELN, GPR158, KCNK10, FGF17, HTR1B, RCN1, WNT2B, GRIK5, GRIN2C, MEGF11, GDPD5, ADRA2A, LTBP4, GALR2, ICAM4, LINGO1, CRTAC1, WNT16, DRD1, TMEM59L, CPXM1, CNTFR, TRHDE, INHBB, RET, TNFRSF11A, RPRM, GDF6, ADCY5, HS6ST3, CDH23, BMP4, IGSF9B, NOTUM, FGF8, KCNH2, HS3ST3B1, CRHR2, AVPR1A, ABCG4, PDGFRA, TMEFF2, TMEM132E, MAPT, EPHA6, ISM2, NEFM, ELFN2, DUOX2, ULBP1, EFNA2, NTRK1, GDF7, WNT9B, PLXNA4, TACSTD2, DCHS2, F12, RGMA, CCKBR, SLC9A3, EMILIN2, GABRB1, FLT4, DRD4, LVRN, GRIN1, BDNF, GABRA4, KCNH3, KIT, SYPL2, ATP1B2, NGFR, GRIN2A, NPTX1, SFRP1, WNT10A, ERBB4, LINGO3, SV2B, SLC8A2, SYT2, ADRB1, THPO, WNT3A, TACR1, CACNG4, SLC6A20, KCNA1, B4GALNT1, BMP6, WNT7B, PTGER3, NTF3, WNT10B, GALR1, SHISA7, TMEM132B, WIF1, CHRNB1, KISS1R, GRIN3B, LRP2, OSTM1, GDNF
Column: srep37393-s5.xlsx-Glycoprotein-Unnamed_43
Caption: Supplementary Table 6

Genes (160): LRP2, DLL4, INA, BTN1A1, ECE2, FGF8, PLPP2, ADGRB1, GRIN2D, DNER, GDPD5, CPXM1, RTN4RL2, ADRA1D, ROR2, MINAR1, TMEM132B, LTK, NEFL, POMC, LRFN5, SFRP1, CBLN1, BDNF, CHRNA3, FLT1, PTH1R, WNT3A, FGF9, EPHA6, WNT2B, B3GNT4, KIT, RSPO3, BMP4, WIF1, TMEFF2, NGFR, TNFRSF11A, LTBP4, MEGF11, ADCY5, LVRN, LGR5, KISS1R, OXTR, OCA2, SLITRK3, MAPT, NXPH4, CNR1, SLC32A1, B4GALNT1, KCNK10, TRHDE, GFRA2, PROKR1, CACNA1E, SLC4A11, GRM8, COL27A1, WNT7B, CHRM1, TACSTD2, ERBB4, KCNA2, SCNN1G, LGI3, GPR12, GRIN3B, ULBP2, ADRB1, GALR2, TMEM59L, GHSR, F12, GRIK5, HS6ST3, RELN, RET, ESR1, PTGER3, ROBO3, SLC8A2, SLC1A2, DRD4, KREMEN2, INHBB, BMP3, NPTX1, SHISA7, NTN1, WNT3, RGMA, EFNA2, SLC9A2, NEFM, GPR4, CNTFR, SLC6A20, SLC10A4, MMP9, GDNF, KCNA1, RCN1, MUC12, NOTUM, WNT11, FSTL4, GALR1, S1PR5, OSTM1, GDF6, WNT16, ALK, KCNK3, SPON1, PTGDR, ATP1B2, SYPL2, NPR1, UNC5A, CDH23, SLC6A4, PAX5, SYT2, ACHE, RTBDN, CA4, PDGFRA, FLT3, ISM2, KCNK9, ISM1, FGF17, CALY, COMP, BMP6, TACR1, RPRM, SHH, NODAL, GPR88, COL25A1, SV2B, SCN4B, GNAS, SSTR2, KL, MMP25, ULBP1, KCNK12, CACNG4, SLITRK5, GRIN2A, ICAM5, CRTAC1, DUOXA2, ELFN2, AMN
Column: srep37393-s5.xlsx-Glycoprotein-Unnamed_45
Caption: Supplementary Table 6

Genes (158): GRM8, CBLN1, LRP2, F12, HS6ST3, EPHA6, DUOXA2, PAX5, PDGFRA, B4GALNT1, KCNK9, EFNA2, SV2B, WNT2B, ADRB1, FGF17, LTK, SLC32A1, NOTUM, ROR2, DNER, ADRA1D, MMP25, WNT7B, NGFR, SYT2, LTBP4, ISM1, OXTR, FLT3, MAPT, GFRA2, OCA2, CACNG4, COMP, KCNA1, ALK, CDH23, DLL4, NXPH4, SYPL2, RCN1, WNT11, WNT16, INA, WNT3, SLC9A2, BMP4, ERBB4, GRIN3B, MINAR1, SHISA7, NPR1, CHRM1, SCNN1G, TMEFF2, TRHDE, ULBP2, KCNA2, TACR1, SLC6A4, NPTX1, GDF6, TMEM59L, SLC10A4, ADCY5, KCNK3, SCN4B, FSTL4, ESR1, S1PR5, CNR1, GRIK5, ULBP1, WIF1, FLT1, BMP6, RPRM, RTBDN, GDNF, LVRN, INHBB, GHSR, DRD4, LGI3, WNT3A, OSTM1, CALY, ATP1B2, CA4, NTN1, ROBO3, PTH1R, BMP3, PLPP2, CHRNA3, LRFN5, B3GNT4, SHH, PTGER3, GPR12, SLC1A2, NODAL, GPR88, SFRP1, TNFRSF11A, GNAS, PTGDR, ACHE, MEGF11, SLC6A20, POMC, SLC8A2, CNTFR, GPR4, AMN, TMEM132B, MUC12, ELFN2, GALR1, COL27A1, TACSTD2, GRIN2D, KL, UNC5A, CPXM1, RSPO3, SLITRK5, CACNA1E, BDNF, ADGRB1, NEFM, RTN4RL2, SLC4A11, LGR5, GDPD5, COL25A1, CRTAC1, KCNK10, GRIN2A, MMP9, SSTR2, SLITRK3, KISS1R, ICAM5, RELN, FGF9, ECE2, KCNK12, PROKR1, BTN1A1, ISM2, KIT, GALR2, KREMEN2, FGF8, RET, RGMA
Column: srep37393-s5.xlsx-Glycoprotein-Unnamed_46
Caption: Supplementary Table 6

Genes (198): CHRNB1, NRN1, TNFRSF11A, PDGFA, GDF6, DUOXA2, NPBWR1, LGR5, LGI3, LVRN, HS3ST1, CACNG4, COMP, SLC10A4, GPR158, KL, SLC8A2, ICAM5, ESR1, SLITRK3, ACHE, WIF1, NEFL, TMEFF2, GRM4, ABCG4, GNAS, SLC6A20, CDCP1, SFRP1, RGMA, SCN4B, EGFLAM, LINGO3, KCNA2, TMEM63C, KIT, WNT3A, BTN1A1, CACNA1E, AVPR1A, RSPO3, BMP1, ERBB4, DCHS2, SCNN1G, FLT3, NXPH4, ISLR2, PLPP2, TMEM132E, WNT10B, CHRNA3, COL2A1, POMC, DNER, KCNK9, ISM2, NTRK1, MLNR, INA, WNT9B, CD70, CDH22, CA4, ULBP2, ICAM1, SYPL2, RAMP2, EPHA6, SLITRK5, AMN, SV2B, ROR2, GABRB2, LRP2, WNT7B, COL27A1, NOTUM, WNT3, GALR2, KCNH3, LRFN2, WNT11, GALR1, TMEM132B, RELN, SPON1, GRIN2D, ISM1, SLC6A4, DRD4, PCDH17, ELFN2, SYT2, NTNG2, KCNK13, LRFN5, PTGDR, PCDH1, OCA2, EMILIN2, CACNA1G, ICAM4, PAX5, FSTL4, DLL4, CRLF1, RET, HCN2, CDH23, GDNF, INHBB, B3GAT2, NTF3, GFRA2, TRHDE, TMEM59L, BMP6, EFNA2, LTBP4, NODAL, RTN4RL2, FGFR3, OXTR, PLXNA4, HAPLN2, ADCY5, GRIN3B, DLL1, COL15A1, S1PR5, DKK2, NPHS1, SCN5A, UTS2R, NTN1, HTR1B, FLT1, SLC1A2, DUOX2, FNDC1, CBLN1, SLC32A1, WNT1, MEGF11, CRHR2, PTGER3, WNT10A, COCH, COL25A1, GPR4, MMP25, PDGFRA, OSTM1, F12, LINGO1, WNT4, RPRM, WNT16, IDUA, CRTAC1, KISS1R, CHRM1, GRIN1, GRM8, IGSF9B, TSPAN8, ROBO3, SHH, ESAM, ULBP1, NPR1, PCDH8, RTBDN, NGFR, CPXM1, SSTR2, KREMEN2, HS3ST3B1, KCNK4, CRHR1, DUOXA1, PRSS16, UNC5A, CNR1, GABRA6, GRIN2A, HS6ST3, B3GNT4, GABBR2, CD8A, LTK, GRIN2C, MAPT, TACSTD2, ALK, KCNA1
Column: srep37393-s5.xlsx-Glycoprotein-Unnamed_51
Caption: Supplementary Table 6

Genes (195): KCNA2, MLNR, FNDC1, INA, HCN2, COL15A1, MAPT, DUOXA2, SLITRK5, HAPLN2, SLITRK3, NTRK1, KL, GRIN2D, MMP25, CRLF1, FSTL4, GFRA2, PCDH8, RTBDN, ELFN2, MEGF11, TNFRSF11A, ULBP2, PDGFRA, WNT7B, AVPR1A, HS3ST3B1, LINGO3, WNT10B, ISM1, CD70, NPHS1, SCN4B, ESAM, POMC, EPHA6, F12, FGFR3, GPR4, KCNK9, PAX5, DNER, TACSTD2, ACHE, NTN1, SFRP1, TMEM63C, AMN, UTS2R, SLC10A4, OCA2, HS6ST3, PLXNA4, KCNK13, GABRB2, GRIN2C, LTK, S1PR5, CNR1, LTBP4, ULBP1, LVRN, CPXM1, CHRM1, ESR1, LGR5, CACNA1G, FLT1, RTN4RL2, BMP1, DUOXA1, KCNH3, CBLN1, WNT10A, DLL4, GDNF, ROBO3, PTGDR, NPR1, WNT4, CRTAC1, OSTM1, HTR1B, SLC6A4, HS3ST1, IDUA, SCN5A, COL27A1, EFNA2, DUOX2, ABCG4, ISM2, KIT, LRFN2, GRIN1, LRP2, ROR2, RELN, SV2B, TMEM59L, CDCP1, PRSS16, LRFN5, WNT16, COL25A1, PCDH17, CACNA1E, TMEM132E, GABRA6, CDH22, FLT3, SYT2, PLPP2, TMEM132B, RPRM, NODAL, KREMEN2, TRHDE, COL2A1, SCNN1G, NTF3, DRD4, INHBB, ICAM1, PTGER3, PCDH1, SLC8A2, DLL1, TMEFF2, SLC1A2, ALK, ICAM5, CA4, CRHR1, RET, GDF6, NGFR, RSPO3, CRHR2, B3GNT4, NOTUM, SLC6A20, GRM8, EGFLAM, UNC5A, TSPAN8, CACNG4, WIF1, CHRNB1, BTN1A1, LGI3, OXTR, GRM4, EMILIN2, GALR1, WNT1, WNT9B, NRN1, KISS1R, DCHS2, GABBR2, ISLR2, SSTR2, KCNK4, B3GAT2, GALR2, GRIN2A, KCNA1, BMP6, NXPH4, NTNG2, CD8A, RGMA, CDH23, IGSF9B, WNT11, GPR158, ERBB4, COMP, SLC32A1, COCH, PDGFA, GRIN3B, WNT3, SYPL2, ADCY5, GNAS, DKK2, SHH, ICAM4, RAMP2, WNT3A, CHRNA3, LINGO1
Column: srep37393-s5.xlsx-Glycoprotein-Unnamed_52
Caption: Supplementary Table 6

Genes (82): SHH, SV2B, PDGFRA, WNT11, CNR1, SLITRK3, ADCY5, SCN4B, KCNH2, ECE2, ROBO3, NOTUM, SYPL2, GRIK5, LGI3, GRIN2A, NPR1, HAPLN2, GRID1, LTBP4, SLC6A4, KL, CA4, GRIN3B, ATP1B2, IGSF9B, TACSTD2, ULBP2, SCNN1G, GRIN2D, EPHA6, NRXN2, HCN2, FGF8, SLITRK5, UNC5A, SLC8A2, ADRA1D, SFRP1, F12, AVPR1A, GNAS, MMP9, MLNR, RELN, SLC10A4, FLT4, LRP1, LRFN5, RPRM, RSPO3, COCH, GRIN1, CDCP1, PTGER3, ULBP1, INA, CD70, PTGDR, MAPT, COL15A1, ISM1, CRTAC1, CDH23, B3GNT4, PCDH17, OXTR, ICAM1, GREM1, ADCY4, RGMA, GDF6, GPR12, ESAM, CRHR1, GALR2, NXPH4, CDH22, CHRNA3, KCNA1, HTR1B, COL2A1
Column: srep37393-s5.xlsx-Glycoprotein-Unnamed_54; srep37393-s5.xlsx-Glycoprotein-Unnamed_55
Caption: Supplementary Table 6

Genes (100): PTHLH, IGSF9B, TAFA2, RSPO3, RCN1, INSRR, LTBP4, SFRP1, GDNF, KIRREL2, CRTAC1, OSTM1, LGI3, C1QL4, KREMEN2, CHRD, SHISA3, DHH, FLT3, ULBP2, F12, GPR158, KIT, FGF19, SLITRK3, MMP9, ROR2, RAMP2, NXPH4, EFNA2, GRIN2A, GABRA4, FGF5, RTN4RL2, HS3ST1, GRIN3B, SFRP5, LRP1, NPR1, CDCP1, AMN, CPXM1, GRIN2D, LGR5, COL2A1, LINGO1, SFRP2, NRXN2, ALKAL2, BDNF, LTK, IDUA, CBLN1, WNT16, LRP2, PLXNA4, GABBR2, PDGFRA, COMP, WNT2B, DLL3, CHRND, TRH, GFRA2, WNT3, NRN1, LRFN5, ULBP1, NTF3, PRSS16, CALCB, GRIN1, LRRC26, EPHA6, NOTUM, ZACN, ADCYAP1, FNDC1, NTN1, INHBB, CHRNB1, VGF, LRFN2, SCN4B, NPTX1, PTH1R, DKK2, FGF8, SHH, RTBDN, SHISA2, WNT6, ICAM5, COCH, GRIK5, SPON1, RGMA, GRM4, SLC8A2, COL27A1
Column: srep37393-s5.xlsx-Signalling-UP
Caption: Supplementary Table 6

Genes (99): ALKAL2, GRM4, NXPH4, NPTX1, SFRP1, DLL3, GABBR2, WNT2B, CHRD, SLITRK3, WNT6, AMN, C1QL4, GRIK5, COCH, FGF8, INHBB, INSRR, SFRP2, BDNF, KREMEN2, FGF19, GPR158, LRP2, FLT3, SCN4B, ROR2, ZACN, ADCYAP1, NPR1, LRRC26, GRIN2A, CALCB, NTN1, DKK2, GDNF, ICAM5, LTK, COL27A1, CHRND, PRSS16, WNT3, VGF, PDGFRA, EPHA6, FNDC1, RSPO3, SFRP5, TRH, RTBDN, NOTUM, FGF5, GRIN2D, KIRREL2, WNT16, LRFN5, DHH, IGSF9B, KIT, MMP9, LINGO1, RTN4RL2, LRFN2, OSTM1, GABRA4, CRTAC1, PTHLH, COMP, HS3ST1, LTBP4, GFRA2, EFNA2, LRP1, NRN1, CHRNB1, RCN1, ULBP1, SHISA3, GRIN3B, GRIN1, RAMP2, F12, TAFA2, CPXM1, PTH1R, NRXN2, CDCP1, COL2A1, SLC8A2, RGMA, LGR5, SHISA2, LGI3, NTF3, PLXNA4, CBLN1, SHH, IDUA, ULBP2
Column: srep37393-s5.xlsx-Signalling-Unnamed_1
Caption: Supplementary Table 6

Genes (97): LTBP4, PDGFRA, PTH1R, PCDH1, F12, INHBB, BMP1, NPR1, CRLF1, RAMP2, TACSTD2, UNC5A, SHISA2, EGFLAM, RELN, ESAM, SFRP1, THPO, DLL3, WNT10A, PLXNA4, PAPLN, FLT4, DHH, TAC1, ADCYAP1, WNT9B, DLL4, ROBO3, LINGO3, ROR2, SCN4B, INSRR, MUC12, NRN1, DNER, PCDH17, COMP, PRSS16, ULBP2, RCN1, WNT3, NOTUM, PIANP, ISLR2, HS3ST1, CHRD, IGSF9B, BMP4, SFRP2, CDCP1, CDH23, VGF, PTHLH, CD8A, GRM4, SHISA3, GABRB2, LINGO1, BMP3, LRFN5, AMN, WNT16, BDNF, PDGFA, WNT1, COL27A1, WNT10B, FLT1, MMP9, KIT, GRIN3B, BMP6, RSPO3, EMILIN2, COL15A1, RET, NRXN2, GREM1, NTNG2, MMP25, LRP1, WNT4, ERFE, NTRK1, TMEM59L, RGMA, NPPC, ACHE, GABRA6, KL, SLITRK5, NXPH4, CALCB, GFRA2, RTN4RL2, NGFR
Column: srep37393-s5.xlsx-Signalling-Unnamed_3; srep37393-s5.xlsx-Signalling-Unnamed_4
Caption: Supplementary Table 6

Genes (163): ICAM5, CHRD, SCN4B, CALCA, RTBDN, SPON1, PTHLH, EGFLAM, KIRREL2, PCDH1, PDGFA, GRIN3B, EFNA2, GPR158, NPHS1, RELN, ALKAL2, RET, CRTAC1, LTBP4, LRRC26, KL, PCDH8, EMILIN2, RAMP2, WNT10B, GRM8, CDH23, LRP1, C1QL3, FGF5, IHH, CRHR1, COMP, ICAM4, SFRP1, CBLN1, FSTL4, WNT3, FNDC1, WNT2B, CHRNA3, C1QL1, WNT9B, SHISA3, SLITRK3, ERBB4, GRIN2C, KIT, NXPH4, INHBB, SFRP2, GRIN2A, ADCYAP1, CNTFR, FLT3, LRFN5, FLT4, BMP3, LINGO1, PLXNA4, ELFN2, DUOX2, WNT10A, UNC5A, SHH, WIF1, NGFR, ULBP1, GDF7, LGR5, RTN4RL2, NTF3, VGF, C1QL4, CDCP1, TNFRSF11A, LINGO3, CHRND, BMP1, LRFN2, OSTM1, CHRNB1, ALK, VSTM2B, GRID1, SHISA2, GABBR2, ROR2, F12, ISLR2, DLL4, ZACN, NRN1, WNT7B, CALCB, PTH1R, ICAM1, NPPC, GRM4, RTN4RL1, TAC1, IDUA, FGF17, PROK2, NMU, NPTX1, DHH, DLL3, DKK2, TRH, FLT1, COL2A1, CCK, RSPO3, CA4, WNT1, GFRA2, SLC8A2, BTN1A1, COL27A1, CRHR2, THPO, KREMEN2, COL15A1, ACHE, ROBO3, ISM1, INSRR, PCDH17, MMP25, HS3ST1, TMEFF2, RGMA, MMP9, GRIK5, CD8A, FGF8, CDH22, CPXM1, NTNG2, DLL1, COCH, ISM2, GRIN1, GRIN2D, PDGFRA, NODAL, TMEM132E, ESAM, ALKAL1, GABRA4, NPR1, BTNL9, ULBP2, GREM1, WNT11, CRLF1, PAPLN, NOTUM, SHISA7, FGFR3, BMP6
Column: srep37393-s5.xlsx-Signalling-Unnamed_6
Caption: Supplementary Table 6

Genes (162): PAPLN, FSTL4, PTHLH, BMP1, IHH, ISM1, SFRP1, NPTX1, ELFN2, WNT10A, DLL1, FLT3, DKK2, ISM2, KREMEN2, LGR5, CALCB, CPXM1, COL2A1, GDF7, SHISA3, BMP3, C1QL4, CCK, RELN, PCDH8, COL27A1, LRRC26, GRIN1, ICAM1, BMP6, INSRR, DHH, PLXNA4, GREM1, CHRD, SHISA7, TRH, ALKAL2, IDUA, LRFN2, FGF17, RTN4RL2, NPHS1, PTH1R, FGF8, ICAM5, ULBP1, ACHE, INHBB, NPR1, ERBB4, COCH, VGF, RTBDN, MMP25, SCN4B, WNT9B, GRIK5, CRLF1, SLC8A2, NODAL, EGFLAM, CDCP1, NGFR, WNT1, EFNA2, RSPO3, FGF5, GRIN2D, F12, CHRNA3, PROK2, CRHR2, C1QL1, EMILIN2, CA4, DLL4, RTN4RL1, FNDC1, PCDH1, NTF3, ICAM4, FLT1, ALKAL1, LRFN5, WNT7B, CDH23, ROR2, FGFR3, WIF1, CALCA, RET, NOTUM, BTN1A1, WNT3, TMEM132E, NRN1, GABRA4, ULBP2, TNFRSF11A, GPR158, NTNG2, HS3ST1, SHH, CHRNB1, GRIN3B, LINGO1, NXPH4, KIRREL2, CD8A, TMEFF2, DUOX2, CHRND, CNTFR, PDGFRA, THPO, ADCYAP1, C1QL3, MMP9, WNT10B, SHISA2, BTNL9, COMP, CRHR1, ALK, ROBO3, UNC5A, GFRA2, RGMA, PDGFA, FLT4, VSTM2B, OSTM1, GRM8, ISLR2, SFRP2, GRIN2A, KL, NMU, DLL3, ESAM, KIT, RAMP2, TAC1, CDH22, CRTAC1, COL15A1, LTBP4, WNT2B, LRP1, CBLN1, WNT11, LINGO3, GABBR2, PCDH17, GRM4, GRIN2C, GRID1, SLITRK3, ZACN, NPPC
Column: srep37393-s5.xlsx-Signalling-Unnamed_7
Caption: Supplementary Table 6

Genes (53): ALKAL2, BMP6, NRXN2, VGF, CA4, EGFLAM, RAMP2, GRIK5, FLT1, LRFN5, SPON1, LTBP4, PRSS16, FGFR3, WNT7B, DLL4, DLL3, FLT4, ISLR2, THPO, RSPO3, TRH, ESAM, CHRD, EMILIN2, CDCP1, SLITRK3, GRIN1, WNT9B, SFRP1, HAPLN2, PTH1R, NXPH4, OSTM1, GREM1, NPR1, DHH, ADCYAP1, PDGFRA, KREMEN2, NMU, COL15A1, SCN4B, TACSTD2, ULBP2, GRID1, RELN, GRIN2D, F12, MMP9, ROR2, CPXM1, ULBP1
Column: srep37393-s5.xlsx-Signalling-Unnamed_9
Caption: Supplementary Table 6

Paper: PMC5120258 (part 10 of 11)
